Source: Rummagene, which extracts columns of genes from supplementary tables. Genes are given as human symbols even where the study used another organism, and not in the table's order.

Genes (5): KDM5D, MB, OCA2, STATH, TH
Column: Data_Sheet_1.docx-0-Areas
Caption: previous studies (Watabe-Uchida et al., 2012). We observed massive green fluorescent protein (GFP)-labeled neurons (**Supplementary Figures 1A,D**)  Click here for additional data file

Paper: PMC8733212
